Paper: PMC9713042
Source: Rummagene, which extracts columns of genes from supplementary tables. Genes are given as human symbols even where the study used another organism, and not in the table's order.

Column: JHA2-3-1154-s001.docx-4-Gene_mutation
Caption: or ABC subpopulation (HR = 0.86, 95% CI: 0.467–1.570; P = 0.6160; Online Table **SI**)  Supporting Information  Click here for additional data file
Genes (10): AFF1 BRD7 GRM7 LAMC2 NRP1 PRDM1 PRKN RSBN1L RYR1 ZNF432

Column: JHA2-3-1154-s001.docx-5-Gene_mutation
Caption: or ABC subpopulation (HR = 0.86, 95% CI: 0.467–1.570; P = 0.6160; Online Table **SI**)  Supporting Information  Click here for additional data file
Genes (9): ATAD5 B4GALNT4 CDH13 DDX60 DNTTIP2 ELOA2 LRRTM2 PRKN RAPGEF2
